Paper: PMC11029653
Gene lists read by software from the paper's tables and supplementary files (Rummagene). Names were converted to human gene symbols, whatever the organism studied; row order is not kept.

Column: pone.0298465.s003.pdf-0-Antigen
Genes (13): CD163, CD14, KIT, CD34, PECAM1, PROM1, ITGB2, MRC1, MCAM, CD4, CD8A, MSR1, CD209
